Paper: PMC11519695
Gene lists read by software from the paper's tables and supplementary files (Rummagene). Names were converted to human gene symbols, whatever the organism studied; row order is not kept.

Column: main.nxml-Table_1-Gene
Genes (8): ACSL4 GAPDH GPX4 HMOX1 IL6 OCLN SLC7A11 TJP1
